Paper: PMC8970678
Gene lists read by software from the paper's tables and supplementary files (Rummagene). Names were converted to human gene symbols, whatever the organism studied; row order is not kept.

Column: jci-132-148667-s118.xlsx-MDA-MB-231_specific_DEGs-Unnamed_1
Caption: Supplemental table 1
Genes (649): ABCA1, ABCC9, ABCG2, ABLIM2, ACBD7, ACP3, ACP6, ACSL1, ACVR1C, ADAM28, ADAMTS1, ADAMTS6, ADAMTS9, ADAMTSL4, ADARB1, ADGRG6, ADGRL3, ADGRV1, ADRA1B, ADTRP, AGMO, AGR2, AIM2, AKR1B1, ALPK2, AMER1, AMPD3, ANK1, ANK3, ANKRD20A1, ANKRD29, ANKRD42, APOBEC3B, APOL1, APOL2, AR, ARHGAP26, ARHGAP29, ARHGAP42, ARL14EPL, ARRDC3, ARSJ, ASAH1, ASNS, ASS1, ATP11C, ATP13A3, ATP6V0A4, ATRNL1, B3GNT5, BACH1, BAIAP2L1, BARX2, BASP1, BCL2, BCL2A1, BCO1, BDNF, BEND6, BEND7, BEX5, BMAL2, BMP1, BMP4, C10orf67, C1QL1, C1QTNF1, C1RL, C1S, C3, C4BPB, C4orf36, C6orf132, CA12, CA13, CACNA2D1, CAPS2, CARD16, CARD6, CARHSP1, CASP1, CASP4, CASP5, CAVIN2, CCDC102B, CCDC149, CCDC190, CCL20, CCND1, CCR1, CD14, CD24, CD47, CD53, CD59, CD83, CD96, CDA, CDCA3, CDCP1, CDH10, CDH11, CDK17, CDKN2C, CEACAM1, CEBPD, CELF2, CENPH, CENPM, CENPU, CFAP300, CFB, CFH, CFI, CFLAR, CH25H, CHPF, CHRNB1, CIB1, CILK1, CLCN4, CLDN4, CLTRN, CMTM8, CNTN1, COCH, COL6A1, COL6A3, COLGALT2, CPM, CREB5, CSF3, CTDSPL, CTSB, CTSO, CXCL1, CXCL2, CXCL3, CXCR4, CYB5D2, CYBA, CYFIP2, CYP1B1, CYP24A1, CYSLTR2, CYTH4, CYTIP, DAW1, DCUN1D3, DDX11, DDX60, DEFB103A, DENND2B, DLG3, DMBT1, DNER, DOCK10, DOCK3, DOCK4, DPYD, DRAM1, DSE, DSG2, DTX3L, E2F1, E2F8, ECE1, ECHDC3, ECSCR, EDN1, EDNRA, EGLN3, EHD1, EHF, EIF5A2, ELOVL7, EMP1, ENPP1, ENPP2, ENTPD7, EPAS1, EPB41L4B, EPG5, EPHA5, EQTN, ERG, ESM1, EVA1A, EXPH5, F2R, FAM111B, FAM3B, FANCD2, FAP, FAXC, FBP1, FBXO32, FBXO43, FGF5, FHL1, FILIP1L, FLOT1, FLRT3, FNDC3B, FNDC4, FOXA2, FOXN3, FRMD3, FRMD5, FRMPD4, FZD7, G0S2, GABARAPL1, GALC, GALNS, GALNT3, GALNT7, GATA2, GBP2, GBP3, GBP4, GCKR, GCNT4, GINS4, GKAP1, GLCCI1, GLRB, GNG11, GNS, GOLM1, GPAT3, GPR39, GPR85, GSAP, GSDMC, GSR, GSTO1, GUCY1B1, GZMA, H2AX, H2BC1, H4C3, HAPLN3, HHIP, HIPK3, HLA-A, HLA-B, HLA-C, HLA-DPA1, HLA-DPB1, HLA-DRA, HLA-DRB1, HLA-E, HLA-F, HMGB3, HMSD, HRH1, HSD17B2, HSPA12A, HSPA4L, ICAM1, ID1, IER5, IFI16, IFITM1, IFITM2, IFITM3, IFNAR2, IFNK, IGFBP1, IGFBP3, IGSF3, IKZF2, IL10RB, IL11, IL13RA2, IL1A, IL1B, IL1RAP, ILDR2, INHBA, INPP5F, IRF9, IRS2, ITGA2, ITGA3, ITGA5, ITGB5, ITPR1, JAG1, JPH1, KAT2B, KAZN, KCNJ15, KCNJ8, KCNK1, KCNQ3, KCNQ5, KDELR3, KDM5B, KDM7A, KDR, KIF15, KLF17, KLF7, KLHL15, KLHL3, KRT18, KRT8, KRT81, KYNU, L1CAM, LAMA3, LAMC1, LAMC2, LBP, LEF1, LHFPL2, LIFR, LIMK2, LIPA, LMO7, LPAR1, LPCAT1, LRP1, LRRN4, LRRTM1, LTBP1, LY96, LYPD1, MACIR, MAGEC2, MAGED1, MALL, MAMDC2, MAMLD1, MAP1LC3B, MAP3K5, MAP3K7CL, MAP3K8, MAPRE3, MCM10, MCM2, MCM5, ME1, MEAK7, MELTF, MERTK, MLKL, MLLT11, MMP1, MMP14, MMP16, MND1, MNS1, MOB3B, MORC4, MOXD1, MPZL2, MT1E, MT1F, MT1G, MT1H, MT1M, MT1X, MTMR7, MUC1, MXRA8, MYBL2, MYCT1, MYLK, MYO10, MYO1E, MYO5B, MYO5C, NAAA, NALCN, NAP1L3, NAPEPLD, NBEAL2, NCAM2, NDRG1, NDST3, NEDD4, NEGR1, NEIL3, NEK2, NEK6, NEU1, NFATC2, NFE2L3, NFKBIA, NFKBIZ, NLRC5, NLRP3, NMRK1, NMU, NOG, NRIP1, NT5DC3, NUMB, NUP62CL, NXN, OCLN, OIP5, OR2M3, OR2M4, OR2M5, OR5P2, OR5P3, OSBPL3, OSBPL6, OSM, OTUD1, OTULINL, OVCH2, P2RY6, PABPC4L, PAGE2B, PAGE5, PALLD, PARD3B, PARM1, PARP3, PARP9, PCDH7, PDCD1LG2, PDZK1IP1, PEG10, PELI1, PELI2, PER3, PGM2, PHACTR1, PHF10, PHF19, PHGDH, PHKA1, PI3, PITPNC1, PKIA, PKIB, PKP2, PLAU, PLAUR, PLCE1, PLCXD1, PLD1, PLEKHA6, PLGRKT, PLIN3, PLSCR1, PLXDC2, PLXNA1, PML, PNRC1, POLA1, POLQ, PPFIA2, PPIC, PPM1B, PPP1R3B, PPP1R9A, PPP2R2C, PRAG1, PRICKLE1, PRICKLE2, PRKG1, PROS1, PROSER2, PRR16, PRSS12, PRSS23, PSG4, PSG5, PSMB8, PSRC1, PTGES, PTPN22, PTPRE, PTPRG, PTPRU, RAB27A, RAB38, RAD51AP1, RAD54L, RAD9A, RADX, RALA, RALGPS1, RARB, RASEF, RBM47, RBPMS, RGCC, RHOF, RNF182, ROR2, RPS6KA2, RTKN2, S100A11, S100A2, S100Z, SAA1, SACK1A, SACK1B, SAMD9, SAMSN1, SCARA3, SCN5A, SCN9A, SDC2, SELENOM, SELPLG, SEMA3A, SEMA3E, SEMA4B, SEMA6B, SERPINA1, SERPINB1, SERPINB9, SERPINE2, SERTAD4, SESN3, SGK1, SH3BP2, SH3TC2, SHC3, SHISA2, SHISA3, SIAE, SLAMF7, SLC12A8, SLC22A15, SLC22A3, SLC27A2, SLC35C1, SLC35F3, SLC6A14, SLCO2A1, SLFN13, SLFN5, SNAI2, SNX29, SNX33, SOCS2, SOD2, SORBS2, SOX9, SP110, SPHK1, SPIN4, SPOCD1, SPOCK1, SPRED3, SRD5A3, SRPX2, SSPN, SSX2IP, SSX4B, ST6GALNAC3, STAT2, STAT6, STC1, STING1, STRIP2, SULT1B1, SUSD4, SVIP, SYNPO, SYT9, TADA1, TAF5, TARS3, TBC1D2, TBXAS1, TC2N, TCF4, TCTN1, TDO2, TENM1, TENM2, TENT5A, TFAP2C, TFEC, TFPI2, TGFA, TGIF1, TGM2, THBD, THRB, THSD4, TIMP1, TINAGL1, TLR5, TM4SF19, TMC5, TMEM156, TMEM158, TMEM163, TMEM217, TMEM47, TMEM71, TMPRSS15, TNFAIP3, TNFRSF1A, TNFRSF21, TNFSF10, TNFSF15, TNIK, TNIP3, TOM1, TOX, TPBG, TPK1, TPRN, TREM1, TRIM6, TSPAN8, TXNDC16, UBE2L6, UBE2S, UCP2, UGCG, ULBP2, UNC5C, USP43, USP49, VAC14, VEGFC, VGLL3, VPS28, VSNL1, WDR76, WEE1, WIPI1, WNT5A, XK, YPEL5, ZEB2, ZFAND4, ZFP36, ZGRF1, ZNF331, ZNF354C, ZNF367, ZNF41, ZNF551, ZNF608

Column: jci-132-148667-s118.xlsx-CAF-173_specific_DEGs-Unnamed_1
Caption: Supplemental table 1
Genes (318): ABCA7, ABCC1, ABHD17C, ABLIM3, ACVR1B, ADAMTS14, ADAMTS3, ADAMTS4, ADGRE5, ADH1B, AFF3, AHNAK, AHNAK2, AHR, AK4, AKR1B10, AKR1B15, AKR1C3, ALCAM, ALDH1L2, ALX1, ANTXR2, ANXA4, ARHGAP18, ARHGEF6, ARL4C, ARRDC4, ASPN, BGN, BICC1, BMPER, BNIP3, BPGM, BRINP1, C11orf68, C11orf87, C1QTNF6, C3orf18, CA5B, CABLES1, CADM1, CAMK2N1, CAPG, CBR3, CCN1, CCN2, CCN4, CD36, CD58, CD9, CDH18, CDK15, CDKL1, CEMIP2, CFAP107, CFAP54, CHI3L1, CHI3L2, CHRDL1, CITED2, CLCA2, CLGN, CMKLR2, COL14A1, COL18A1, COL5A2, COL8A1, COLEC12, CRISPLD2, CST3, CTBP2, CXCL12, CYP2S1, CYSTM1, DAB1, DDAH2, DENND1B, DENND3, DEPP1, DKK1, DKK3, DLC1, DMGDH, DMRTA1, DNMBP, DNMT3B, DPT, DUSP10, EFCAB13, EFNA5, EML1, EPB42, EPHX1, ERO1A, FABP3, FAM20C, FAT1, FCHSD2, FGD4, FGF10, FGF2, FGF7, FHL2, FLNB, FNDC1, FNIP2, GADD45A, GALNT12, GALNT5, GK, GLIS3, GMPR, GNG2, GPAM, GPRC5B, GREB1L, GREM1, GRIN2A, GULP1, GYS1, HABP4, HCFC1R1, HECW2, HES1, HIF1A, HLA-DQB1, HMGA1, HMOX1, HS3ST2, HS6ST3, HSBP1, HUNK, ID2, IDO1, IFI27, IFI44, IFI44L, IFI6, IFIH1, IFIT1, IFIT2, IGF1R, IGFBP5, IGSF9B, IL1RN, IL33, IL6, IQCF3, IRAK2, ISG15, ITGA11, ITGA6, ITGB8, JAK2, JCHAIN, KCNMA1, KCNN2, KCTD10, KHDRBS3, KIF26B, KLF9, KRT9, LCE2A, LIMS2, LMNA, LRRC15, LTBP2, LTO1, LUZP2, LYPD3, MARCHF3, MASP1, MATN2, MEF2A, MFAP4, MGAT4B, MGLL, MGP, MICAL2, MME, MN1, MOSPD1, MRAP2, MTHFD2, MYB, MYC, MYPN, NABP1, NCAM1, NDRG4, NDST2, NEFL, NGEF, NID2, NIPAL3, NPTX1, NPTX2, NQO1, NRP2, NTNG1, NXF3, OAS1, OAS3, OGN, OLFML2A, OMD, PAPPA, PCBP3, PDE5A, PDGFRA, PDK1, PGK1, PGM3, PGM5, PID1, PIR, PLCD3, PLEKHA2, PLPP3, PODXL, POLE4, POLR2H, PREB, PREX1, PRG4, PRRG4, PTPN2, PTX3, PUM3, PYGB, RAI14, RAI2, RARRES1, RASD1, RASGRP3, RASSF2, RCL1, RFTN1, RFTN2, RGS16, RGS2, RGS20, RHOBTB3, RNF144A, RTP4, RUNX2, S100A13, S100A3, S100A4, SAMD12, SAMD9L, SCAPER, SDC1, SEMA3D, SFRP1, SFRP4, SH2B3, SH3BGRL3, SINHCAF, SLC14A1, SLC22A23, SLC23A2, SLC2A5, SLC7A11, SMG6, SMIM3, SMYD3, SNX10, SORT1, SOS1, SRPX, ST6GALNAC2, STC2, STX19, SULF1, SUSD6, SYT1, SYT14, SYTL2, TACC2, TAF9B, TAGLN, TCF7, TCF7L1, TCN2, TGFBR1, THBS1, THBS2, TMEFF2, TMEM119, TMEM130, TMEM132B, TMEM171, TMEM45A, TMOD1, TMTC2, TNFRSF11B, TNFRSF9, TNFSF13B, TNS3, TNXB, TRANK1, TRIB2, TSC22D4, TSHZ3, TWIST1, TXNIP, VASN, VIT, VLDLR, VSTM4, WARS1, XYLT1, ZBTB7C, ZFPM2, ZMAT4, ZNF439, ZSCAN31

Column: jci-132-148667-s118.xlsx-Common_DEGs-Unnamed_1
Caption: Supplemental table 1
Genes (123): ADAM12, ADAM19, ADM, AGTRAP, AK5, AKAP12, AKR1C1, AKR1C2, ARHGAP20, B4GALT5, BCL6, BHLHE40, C1R, CCDC71L, CCL2, CDKN1A, CEMIP, CNIH3, COL5A1, CPD, CPED1, CTSL, CTSS, DAB2, DDIT4, DDX60L, DUSP1, EFEMP1, ELL2, ENG, F2RL1, F3, FAM20A, FOSL1, GALNT2, GFPT2, GJA1, GPC6, GPSM2, HAS2, HEG1, HS3ST3A1, HS3ST3B1, IFIT3, IGFBP6, IL13RA1, IL1R1, IL4R, IL7, ITGB3, JUNB, KLF4, KLHL4, LAMA4, LOX, LRIG3, LXN, MAL2, MEF2C, MID1, MX1, MX2, MYBL1, NAMPT, NAV1, NCAM2, NNMT, NPC1, NREP, NRXN3, OPN3, OSMR, OSR1, P4HA1, PCED1A, PDP1, PFKFB3, PLA2G4A, PLAT, PLOD2, PLPP3, PLPP4, POSTN, PPARG, PRDM1, PTGS2, PTN, PVR, RALGPS2, RCAN2, RDH10, RGS4, ROR1, SBNO2, SEL1L3, SERPINB2, SERPINB3, SERPINB4, SERPINB7, SERPINE1, SERPINH1, SLC16A7, SLC2A14, SLC2A3, SNAI1, SOCS3, SORBS2, SPRY1, SPTLC3, STEAP1, STEAP1B, STEAP2, TBC1D8, TGFBI, THSD4, TIMP3, TNC, TNFRSF10D, UBE2E3, VEGFA, VWA5A, WWC1, ZPLD1
